Paper: PMC10957542
Gene lists read by software from the paper's tables and supplementary files (Rummagene). Names were converted to human gene symbols, whatever the organism studied; row order is not kept.

Column: DataSheet_1.docx-0-Unnamed_0
Genes (10): TRAF3, PIM1, KIT, GAPDH, ID2, TNFAIP3, NFKBIE, CSF3, NFKBIA, TNFSF8

Column: DataSheet_1.docx-2-Unnamed_0
Genes (10): CCL3, MMP9, CXCL8, MMP8, MMP2, TNFSF10, IL1RN, CXCL1, CXCL10, IL17A
